Gene lists read by software from the paper's tables and supplementary files (Rummagene). Names were converted to human gene symbols, whatever the organism studied; row order is not kept.

Genes (21): CCL2, CCL20, CCL4, CCL7, CCL8, CD40, CD5, CD6, CSF1, CXCL1, CXCL10, CXCL5, CXCL9, IFNG, IL12B, LIF, OSM, S100A12, TGFA, TNF, TNFRSF9
Column: fimmu-14-1069379.nxml--Protein
Caption: value = 1.81x10-8 on chromosome 11 correlating with MMP-1 production ( Figure 2A ; **Table 1**)  Summary of the top pQTLs from meta-analysis of 26 proteins common in 500FG and 1M-scBloodNLMMP1ZNF133HTR1BBCHENT5MNRIP1TMIGD2EFCAB4BSMOXANKRD5AMZ1TMEM38BGRID2IPFLRT2INSIG2PARK2CNTN5FAM149AU6SGK110RORBLARGEKCTD8FAM155A

Paper: PMC9972217
